Paper: PMC4880956
Source: Rummagene, which extracts columns of genes from supplementary tables. Genes are given as human symbols even where the study used another organism, and not in the table's order.

Column: 13059_2016_969_MOESM1_ESM.docx-4-Gene_ID
Genes (17): IFIT2 ISG15 SAMD9 IFIH1 IFIT3 RIGI IFI44L IFITM1 IFI6 OASL RSAD2 IFIT1 OAS2 MX1 MX2 NT5C3A CXCL10
